Source: Rummagene, which extracts columns of genes from supplementary tables. Genes are given as human symbols even where the study used another organism, and not in the table's order.

Genes (965): WFDC2 ILK LYNX1 MT1F PGM1 SYNPO SCARA3 TEF DCHS1 NYAP1 PNMA1 TIMP2 SMR3B CCN5 MAL ITM2A FOXL1 RTL8C RHBDL3 COX7A1 SMIM10 WNT11 DRD2 TBX2 PEG10 PDGFD FZD7 MYL1 TES CCDC80 CHRDL1 TCEAL5 KANK2 PLD5 ULBP2 TMEM47 RBPMS2 CRIP1 CSRP2 SYT13 FBXO2 MRGPRE ASPNAT STAC KIAA1614 ORM1 CNN1 GAS6 TSPYL5 ENHO PHLDA3 FADS2 MPZ FOXC2 FNDC4 XKR4 CA14 OSR2 GAL3ST3 RASL11A RBM38 LMO3 SERPINA5 MYL2 CH25H GPC6 PDLIM7 LOC728392 AVPI1 MT1E RXRG EYA1 TIMP4 CPNE6 GATA5 SORBS2 SFN FOXI2 TAGLN3 LCN6 PTGER2 MSRB1 RGS9BP FZD2 CACNA2D1 TMEM35A SPATA22 GSTM3 TMDD1 CLEC3B LGALS12 TSPAN2 ITGB3 PLAC9 SOX17 ACOT1 VGLL1 DKK3 ARHGEF25 KLK1 VCL LY6G6D DBNDD2 TGM4 EMP3 ADRA2B PRDM8 SSTR5 CRIP2 SPARC PHYHIP KCNG1 IFITM3 CCDC107 HTR1B COL4A1 C8orf88 PALLD ACAN SPATC1L ZBTB47 MRGPRF RPE65 MT1G TNNC1 SLC6A2 RRAD SAMD14 ITGA5 HSPB8 ANKRD2 CCN1 C6 ADGRA2 CCND2 OPCML LIX1 ASTN1 ZNF536 SLC5A8 RCAN2 ACKR3 CCDC85A HLF SUSD2 GIPC2 JUNB TMEM132B NDNF SRPX FHOD3 TCEAL7 CD248 GJC2 VEGFA ANKRD65 ZCCHC24 SLC22A17 ADGRG2 ATP2B4 INSC MT1X NACC2 ESPNL COL9A2 SGCB HSPB1 RASIP1 TLL1 HEPH DAB1 MAGEE1 FRMD6 FHL5 OVCA2 TUBB6 ECRG4 EYA4 SUPT20HL1 SPEGNB ITGA8 POPDC2 C1QL4 AOX1 PPP1R3C RAB23 PGRMC1 TCF15 FLNC SCN2B KCNC3 MARVELD1 VWA1 MEDAG KIF5A EMILIN1 TGFB1I1 MYL6 PCYT1B GSTM5 CTXN1 SLC16A5 GRID1 SYNDIG1L LCNL1 SERP2 CD177 RASD2 ARHGAP20 DERL3 EGFLAM PABPC4L SYT4 MYLK CBX7 CA11 HMCN2 SSC5D LYNX1-SLURP2 CCDC89 KCNK3 NRM TEX26 CASQ1 LOC102724428 SULT1E1 CLIP3 LMOD1 TMEM61 GYPC MT1M FILIP1 NRP2 SHC3 ANGPT1 MALL LCN10 CDH22 COL17A1 BNC2 POMC SIX2 SRD5A2 SLC8A1 SAMD11 ADAMTS8 BMERB1 LDHB CNRIP1 PEG3 DBX2 C6orf58 GIPC3 NPY5R DOCK3 KLHL38 CRYGN HOXD10 RAB34 COL9A1 GLIS1 YBX2 B4GALNT1 KCNJ3 RARRES2 BRINP1 FEZ1 SELENOM TNS1 PPP1R12B VIPR2 GPHA2 FGF2 COL4A6 GPM6A FOLR1 MFAP4 SPON1 NID1 SYDE1 GRXCR2 GLIS2 DUSP2 DNAJB5 ASB2 VSIG10L ITGA7 NPR3 PPP1R14A SLC52A3 PSCA MRAP2 EFEMP2 CKB SBSPON LDLRAD2 TP53INP2 C1orf54 TENM3 COL14A1 PNMA8A KRT9 ZNF804A MYOCD HOXD8 FAM50B SH3BGR PRIMA1 EPHA5 MUSTN1 HOXB2 TPM1 PGAM2 ZNF488 PCP4L1 HACD1 CLDN5 MMP28 FOXO6 BEX5 KCNH2 S100A4 ME1 SMOC1 SLURP2 DES HSPB2 CHST3 SVIL ACKR1 NR1D1 PGM5 MGLL KRT17 TNMD UBE2QL1 SMTNL2 PLCL1 LRCH2 NKAPL GPRC5B C22orf42 NCS1 MYH6 DGKG DNAJB4 NXPE4 MMP23B MMRN1 CHRNE ABCG4 EVX1 CAV1 PGAP4 DLX3 NT5E EHD2 EFHC2 SLC8A2 NEURL1B HS3ST3A1 GAS1 CSRP1 VIT RASL11B CRABP1 RNASE1 CBLN4 FOXI1 TENT5B RAB9B ALDH1L2 PXDNL PDK4 DACT1 RASL12 DRD1 STOM ALKAL1 NDP NCAM1 CALY TINAGL1 NAALADL1 GALNT13 SEMA3A TPM2 PTCHD1 CLU SGCG PPP1R3G DIPK1C CCDC3 ATP6V0A4 ID1 TNNC2 ADH1B PLIN4 JPH2 PRRT1 ASB12 RGS5 CARTPT TUBA4A CLSTN2 MME ANXA2R FXYD1 APCDD1L SLC39A2 GSTP1 TBX4 PRSS35 PNMA8B SOX15 GPR156 MAP1B IL17B PITPNM3 TGFBR3L STK26 SYN1 RASD1 HRH2 EGFL7 LRRC4B LRRC10B TMEM74 GPR150 ZNF853 CRHR1 ADRA1A ANXA1 MYH11 ARSI TBX22 RBP1 S100A5 ADRA1B HRCT1 RIPPLY2 PAPSS2 CFD ST6GALNAC2 MSMB IGFBP6 FRMD7 NES TMEM176B UBTD1 ALDOC SPOCK3 ZCCHC12 SMIM10L2B NIPAL4 SRF HR P2RX1 PLN PRPH2 KCNN3 SDR9C7 CAV2 CSPG4 SYNPO2 INSYN1 HMGCLL1 RFPL1 CAPN6 FGF10 ADCY5 HOXD11 ART5 MYOZ2 KCNMB1 HPD KCNF1 TMEM252 KLHL4 PTGIS ADGRB3 PMP22 HSPB6 RIIAD1 PKIG WFIKKN2 SACK1D SLC2A5 TEAD2 SLC24A3 KRT16 PLA2G2A MYL9 UPK1A KCNK15 INA MSX2 KIAA1210 CNFN TMEM158 EPO SLC2A4 MLC1 AK1 FHL3 PCDH18 RRAS WSCD2 PARM1 KBTBD13 TPPP3 MAMLD1 FNDC1 NANOS3 BOK TSPAN18 CCR10 ATP2B3 TRIM9 SORBS1 SLN MT2A NPY2R HES5 PLP2 MAS1L ZNF185 ITIH3 SLIT3 LRRC9 SCG2 NPR1 COL6A2 PEX39 POU3F3 TRNP1 LOXL4 FCGBP FGF7 SYNM SLC7A4 CSAG3 F10 TMOD1 CAVIN3 GFRA3 IFITM2 NUPR2 KLF2 MSRB3 MN1 H1-1 EDNRB ATCAY TMEM179 IQSEC3 FXYD6 AOC3 HOXC11 LINGO2 CAVIN2 STMN2 GNAO1 ISL2 CFL2 MGARP KCNAB1 EFS CFC1 KLHL40 KLF10 C11orf96 CHRM2 GNAZ WFDC1 SYPL2 COL9A3 PCP4 MYADM SLC45A1 GJB5 SMTN PCDH10 PTGER3 NAT2 SOD3 CYP19A1 LSAMP TUBAL3 DPYSL3 GPR20 COPZ2 CCM2L GDF6 NPY1R MAP1A HHATL VGLL3 ANGPTL1 LEFTY2 AHNAK2 GCOM1 SORCS3 LTBP4 MPO FGFBP1 LIMS2 EFHD1 S100A6 JAZF1 ANO5 UNC5D KRT14 ACTA2 ZNF516 LGI4 KNDC1 CHST2 NRXN3 WFS1 NDN PTGDS MARCO JDP2 SLC18A2 CLVS2 MAF NEXN TMEM198 TDRD12 IQCJ-SCHIP1 REEP1 TMEM37 SUSD5 GDF7 SLC6A17 KIAA0408 USP2 EDNRA MAP3K20 LYVE1 EVX2 RAB38 HIC1 CHGB GADD45B GNAL ARMCX1 RSPO3 SLC22A31 NLGN3 PNCK ADIRF ITM2C CX3CL1 C12orf75 CAP2 C1QTNF1 ISYNA1 GRIK3 HOXD9 LRRTM3 SERTM1 MICALL1 MAGEL2 RBM24 FAM43A CHST9 SLC6A19 ALPL IFI27L2 EFEMP1 STARD4 PTGER1 TNFRSF10C FZD10 CRIP3 ACTN2 OLFML2A HOXD12 CHD5 FOSL1 ADAMTS15 PTX3 ITGA9 SEMA3G CACNA1H DSTN BMP7 IRAG1 INSIG1 NLRP9 CRYAB C14orf180 ORM2 JPH4 HOXD1 ADCY8 SLITRK6 HIPK4 INMT DKK1 SHISAL1 IFT57 CALD1 FHL1 C22orf23 MAOB FGF6 ATP1A2 ARL4D COX4I2 EBP KCNQ4 RERGL UMOD SHISA3 SQLE CALML3 BHMT2 CES1 RIMS3 ID3 CBX6 COCH CIB2 SMPX SOX30 NUDT11 SPEG CD300LG SCRN1 TMEM200B PTN TMTC1 DPP6 FAM167A EFNB1 CTSG NTN1 RTN2 MXRA7 NEFM FAT3 MCAM BCL6B RIMBP3 MAP1LC3A SRL PRPH NCAM2 TAGLN ARTN ACTC1 ATP1B2 HECW1 PCSK1N FOXF1 ANKRD1 CTF1 TPSAB1 NAP1L3 SYT11 CNTFR HAND2 KLHL30 GJC1 FBXL22 DUSP26 L1CAM COL8A2 HCN4 IGLL5 PODN FERMT2 ADAMTS5 RIN1 ID4 LGALS1 LGR5 PRRT4 DMC1 FAM107A GSN FBXO17 COL23A1 CYP26B1 NTRK2 S100B PKHD1L1 CLCNKB GCNT4 WIPF3 COL6A1 MPP2 PDLIM3 PLA2G3 GJA1 ACTG2 ENPP6 CITED4 OGN FABP3 GPR62 BCAN TMEM151A PLXNA4 LAMA4 XIRP2 CMTM5 ADRA2C ANGPTL2 SPHKAP NHLH2 GDF5 RAI2 RIMS4 CYS1 HCFC1R1 ADGRL3 FLNA PPIC APOBEC3C CLMB SNCG TUBA1A SOWAHA WNT6 PRRX2 CYB5R2 BFSP1 OCA2 MEOX2 QSOX1 DUSP15 KY KLHL10 TMIE C4orf50 KIRREL1 ADAMTS1 HOXD13 PRNP LY6G6F-LY6G6D CCK CIDEC HSPB7 CKM RTL9 RALYL PRELP GALNT9 EFNA3 DOK4 ANKRD33B PTPRN BDNF CCDC178 KCNQ3 CDKN1C MYOZ1 CAVIN1 APLP1 SERTM2 PLP1 RNF175 DPYS LRRC24 CDC42EP3 PTX4 NOG C1QTNF4 CDH2 PTGES3L-AARSD1 HSPG2 DPT CNMD GATM PPP1R1A KCNJ8 VAMP5 NALF1 DIO3 CA3 SLC25A4 TSLP ANXA6 KHDC1L CIB4 SOX18 ILDR2 SYNGR3 RHOB SHISA9 STC2 MASP1 C1orf53 RBFOX3 FREM2 MGST3 PSD2 CCN3 ATOH8 PDZRN4 NT5C1A JAKMIP1 FAM162B PLCD3 ELANE SNAI2 EMILIN3 RADIL KLHL41 TCEAL2 UBXN10 APOLD1 SV2B C16orf86 ACTA1 TIMP3 RAMP2 ACTB ANKRD35 PYGM C1GALT1C1L FILIP1L HAPLN2 LDB3 C11orf68 TTBK1 MSMO1 SGCA UCHL1 SMIM10L2A SNPH FBLL1 PLPP7 PTGS1 NPAS4 GNA15 LRRTM1 RUSC2 C3orf70 DAAM2 TWIST2 MYZAP GJD3 FKBP1B PLAAT5 ADRA1D HABP4 GRK5 MYOZ3 EDN2 ANO4 ITIH5 PI16 FOXF2 SYT15B NR4A2 C2orf81 LGI3 ENO2 FAM229B GPR176
Column: 13073_2022_1011_MOESM3_ESM.xlsx-VP-Down-Genes_down-regulated_in_the_low_vs_high_V_parahaemolyticus_count_group
Caption: in the malignant samples having low (vs. high) abundance of V. parahaemolyticus (Additional file **3**)  Additional file 3: Table S4. Differentially expressed host genes identified in the malignant tissue samples having low vs. high Vibrio parahaemolyticus and Staphylococcus saprophyticus counts, respectively

Genes (80): CCL19 SI LY96 CAMK2N1 CCDC152 GPAT3 CCR2 PMAIP1 DYNLT3 SYK SLC3A1 TDO2 CD52 FGF23 TLR8 TLR6 PLCH1 TNFSF8 CD48 PTPRC RGS18 LGALS2 FES RGPD3 EVI2A CXCL9 FGL2 GBP4 CYBB OMD FOXJ1 TASL RGS17 CTSS CRTAM TDRD12 UBE2D1 PLEK GRIA4 OR2C3 TLR1 COMMD8 ASPN POU6F2 TMEM154 GPR174 TRAF3IP3 ELOVL4 C1QTNF3 NEDD8-MDP1 LAMA3 SPOCK2 ST8SIA4 TFEC FYB1 LY75 MNDA RORB CXCL11 IKBIP ORM1 RAB39A EVI2B SCGN CCL3L3 DTWD2 GIMAP2 GPR34 ATP12A CD68 HAS2 TRAT1 ADAMDEC1 CD2 TDRD9 SYCP2 GAPT CLEC12A RGPD2 GNG10
Column: 13073_2022_1011_MOESM2_ESM.xlsx-Down-Genes_down-regulated_in_the_high_vs_low_Shewanella_count_group
Caption: To test whether malignant tissue samples harbouring high (n = 4**2**)  Additional file 2: Table S3. Differentially expressed host genes identified in the malignant tissue samples having high vs. low Shewanella counts

Paper: PMC8787950
